Paper: PMC13784891
Source: Rummagene, which extracts columns of genes from supplementary tables. Genes are given as human symbols even where the study used another organism, and not in the table's order.

Column: mmc3.xlsx-Sheet_1-Only_AD
Genes (1254): RGS5, PORCN, RAI14, HAVCR2, ING2, MIA, ST6GALNAC5, FEZ2, MYADM, STOML2, SRSF11, NCF4, ABHD3, PSMC5, MEP1A, MAP4, CDCP1, CYP2F1, WDR12, SCEL, ARL4D, VWF, PSTPIP2, CDT1, KRT77, CLEC6A, P4HB, CAVIN3, MT-ND5, PDE2A, GINS1, PELO, PPP4R1, TJP2, GLTP, ADAMTS1, CCDC86, ATP6V0A1, ATP2A2, F3, GPC1, SMAGP, SMOC1, CIAO2A, ELOVL7, PTPN1, IGFBP6, IGFBP2, NLRX1, TMEM50B, SMIM3, CACNA1E, TIFA, ANAPC1, HOXD10, TRIB3, SLC30A7, PARP3, FADS3, IER5, GPX7, SEC23A, ACSM3, DNAJC14, S100A10, TDRD7, NFKB1, UTRN, ETNK1, EPB41L3, ID2, USO1, LRRFIP1, SOX18, SH3BP2, VEGFA, CAMK2G, RAPGEF3, EIF1AX, IPO4, EPGN, MITF, LGR5, ARAP3, BMP4, UPF1, EFS, CDHR1, ADGRL4, NGLY1, TMEM176B, MCM5, XPNPEP1, PLEKHG2, PANK3, PCDHB16, MAL2, IER3, FAM117A, PTDSS1, HM13, NAPA, TMEM140, SNX15, PARP9, IRGM, GPLD1, IFIT2, ZNF18, ADGRE5, WASF2, CWC27, GLO1, TPPP3, IDE, SLC10A6, ARC, PDGFRB, NLN, DDIT4, GPR35, GBP2, SLC7A10, LDB2, TSLIG3A, MYL9, IGSF8, SLC38A4, IRF7, FYCO1, NBEAL2, INCENP, NEU1, SEC14L2, IL1R2, RBM42, LRRC59, NUS1, TOP1MT, PARP8, RIPOR1, PARM1, ENG, CELF4, ARPC3, COPA, CORIN, CLDN8, KRT6B, SDHAF1, DDX52, ACO2, CKMT1A, PDE4B, ATP13A2, KPNB1, IRX4, DNAJC5, AK2, SLC35C1, MYOM2, BCL2L13, LGALS7, IFIT3, ATP6V1B2, EHF, EPAS1, PSAT1, GIT2, GSTK1, ATP12A, RRP12, RCN1, PSMB2, PSMB9, USHBP1, FANCC, TENM3, TACC3, CYP7B1, CDH11, TSLP, CAPN3, GADD45GIP1, SAMHD1, VAMP5, NIPSNAP1, SEC24C, TUBB6, UTP4, IL2RG, ALG9, TXNDC11, MTO1, ADAM19, COPG1, TOMM40, CD44, FANK1, IFITM3, CASP1, EGFL6, RPS6KA2, GFM1, PDIA5, KLK8, LIG1, PICALM, NAA15, FKBP8, TEK, NOTCH2, PRCC, FES, SPTLC2, PRRC1, PTK2, RUVBL2, PATZ1, BLCAP, SUPV3L1, LGALS7B, PLA1A, GJB3, HMGCS1, ARRB2, FCER1G, RASAL2, H6PD, MYO5B, TUBA4A, IL33, VSNL1, PDE8A, PSME1, ECHDC3, CLDN5, ZNF503, F2RL1, RREB1, ABLIM1, TXNRD3, ATP13A3, COX18, CMTM3, PTN, ANAPC2, CYP4B1, ST8SIA4, TNXB, ARHGAP17, TNNT2, SFN, C6, STAG3, CLEC7A, SIN3B, MIF, SCARB1, GUCA2A, ATP11B, CLEC10A, PLEKHO1, GLUL, CCM2, ANXA3, CRYM, GJA4, ZNF22, KRT72, SYNGR2, MAP2K1, RPTN, PLCB4, LCK, TOR1AIP1, CDC37L1, NADK, RIDA, EMC3, KRT34, JARID2, LYPD3, ATF7IP, TMIGD1, RETN, EPB41L2, AIF1, VPS37C, RAB8B, WDFY2, NDRG1, ERCC1, CCDC120, SLC1A6, TFAP2B, KRT1, LMO4, PARP12, LMO1, COPS8, LGALS1, KDM5B, DCX, ADGRA3, ZEB1, ADAM10, HCAR2, KLF10, PLBD1, SPSB1, TMEM158, CASK, IL10RA, CLCN3, NOSIP, PRKCH, SP110, CYB561, RRN3, MS4A7, CDK5RAP3, INHBB, CYP17A1, HDLBP, SUN2, CSF2RA, CD81, VPS16, PCDH1, FBLN5, BTD, BPGM, BBOX1, HAS3, CHAF1B, TRIM2, CCDC71L, AQP3, SERPINB7, CAPZA1, PARVA, MYOF, CMPK1, PARD3B, PFKFB3, SLC2A5, CCDC102A, MAP4K5, FBLN1, VPS53, ARPC1B, MAN2B1, TMA16, MIDN, FXYD5, GPT2, RAC1, PNPLA3, MORC4, ARFGAP1, TRPM1, KANK3, LIMK2, PNPLA8, KRT86, RPS6KB2, DDA1, SERPINH1, PTBP3, TREML1, MLLT6, TRAM1, SMN2, NTPCR, FCGBP, ENAH, ESAM, YWHAB, TCERG1, LRP1, PPM1A, MYBL2, WSB2, RGCC, NIPAL2, MVP, EGR2, TCFL5, SLC45A3, MAP2K2, RAB5C, PLCD1, DLGAP4, CAMKK1, EFEMP2, LTB4R, ANPEP, ATP1A1, EMP3, ADGRG1, ADAM8, NPLOC4, NFE2L1, MYLIP, GORASP2, FZD4, MECR, PCK2, AQP1, ADAMTS4, MARVELD2, KRT17, EVL, MAN2A1, OXCT1, ROBO4, KRTAP13-1, P2RY6, THRSP, C1QA, TUBA8, G3BP2, ID3, CRIM1, RPS25, CMIP, SPRR1A, ABR, TMPRSS13, RBM19, CCR2, KCMF1, OLFML3, TADA3, TGFB3, IRF2, LHX2, SLC31A2, UBXN6, DNMBP, MPEG1, EHD4, NPL, CC2D1A, UBR2, MAP3K6, ACO1, CCR1, B4GALNT1, POLR2A, EDEM1, STX18, PRUNE1, PDPN, STRA6, GGNBP2, SCAND1, ANTXR2, PCMTD1, RBFOX2, CSRP2, SMTN, MED8, CKMT1B, SCUBE2, MYH2, IST1, RIPK4, PRSS35, PARP14, SSR2, RAB7B, TMPRSS4, SCGB3A1, ITGAX, TMX1, LSP1, GBP3, ECE2, SLC9A1, PROCR, GRTP1, SERPINA1, SLC5A1, SERPINB1, ADPRH, OCLN, IER5L, GLRX, CYTH1, INS, FBXW2, PIGA, CYTIP, CRELD2, CHODL, SP4, AAAS, FSTL1, TYROBP, TOMM70, TMEM266, B4GALT1, MAP3K4, EPHX1, MARK3, MMP11, SUPT6H, ECE1, DMAP1, ADA, IFNA4, DEGS1, LDB3, VPS54, ZFAND5, DDX27, FERMT2, AP1S1, VPS18, TSPYL4, CRLF1, SFXN1, RNPEPL1, NDUFV1, FBLN2, COL4A2, PRKD2, ERN1, COL13A1, FAM43A, IARS2, TENT5C, CYP2B6, SRPX2, RITA1, RBM47, ZDHHC6, RBFOX1, CD14, SLC22A17, TNC, RCAN2, AGPAT3, GSN, RAD23B, TP53INP1, COL5A1, ZCCHC17, ATN1, IL17RC, TIRAP, SLC22A12, ARMCX4, CD53, PFKP, AGFG2, ICAM2, GMPPB, FAM20C, CWH43, KSR1, RIC8A, RNASE2, IL1B, TRADD, GALNT3, USP24, HDGFL3, JAGN1, BHLHE40, BNIP1, RBP2, EFEMP1, EXOSC5, CLCF1, FAM8A1, HLA-DMA, SULT2B1, VWA1, EVI2A, ELK3, CERS4, DBN1, HBEGF, PDSS1, TMEM229B, DDX3Y, DOCK6, NR1D2, PTPRS, ELP4, SLC25A28, CPOX, BCL2L15, PRX, NDST2, SNX4, FLI1, TRPV4, PLA2G10, ERP29, B3GNT9, SLC34A2, PMEPA1, GJC1, TIMM10B, COL18A1, CSF2RB, CCDC47, ZNF23, CAPZB, PHLDA1, GSTO1, SEC24D, RANGRF, PLS3, DLX1, LY6D, LCP1, HCLS1, IFITM2, PLK3, RHOC, WNK4, SLC15A3, CFL1, TRIP11, UBA5, IFI30, GPHRA, HOMER3, NRROS, MST1R, GAL3ST1, AP2A2, GNG13, ADSL, SIPA1L2, TIMP3, CMTM6, MRPL54, KDELR3, CDCA7, TADA2B, COMTD1, HCK, TRAF6, ZFP36L2, CAMK1D, CA13, ID4, JAK1, SERPINB9, NUCB2, ITGB1, PDLIM1, ITPK1, NAA20, RASSF5, SSR1, IFIH1, FECH, ZC3H7A, DYSF, STOM, HSPA1B, ZNF521, UBR4, UBE2M, RTP4, PSMB10, PPIF, CERK, MTSS1, APLNR, PYCARD, ARID5A, HOXD9, ELF3, CNNM2, APEH, IFI44L, WDR62, TXN, TAMM41, PCOLCE2, IFI35, PAQR7, PRDX5, KRT81, PKM, PCSK6, EMCN, COQ8A, PGS1, RUSC1, EVC, NMT1, BATF2, S100A8, IL4R, FEM1B, CTSC, MYOZ2, PDIK1L, CRABP1, SMN1, KAZN, FURIN, KLF13, ATOH7, ESYT3, PLAC8, CRABP2, FCGR1A, USP18, MESP2, COL5A3, NID1, TSPAN3, DYM, CFD, TSPAN31, HBS1L, PACSIN3, SNRK, SVIL, GCGR, TOB1, PTPRM, RABGGTA, ACADL, DPAGT1, CPXM2, MAVS, OAS2, SARAF, BAK1, NCF2, AFG3L2, TLR2, SCAP, ARHGAP23, SMAD5, MMP23B, NEK6, CYTH2, USP47, CASP6, CBR3, KAZALD1, GJB2, NOCT, FLNB, CXCR4, CD93, CLEC4D, EIF4G3, RAMP2, PSME4, COL6A2, CHKA, P3H4, SLC4A7, UTP11, SEMA3E, FAM81A, AR, FHL2, MAPK12, BGN, ANKEF1, IFIT1B, LOC102723996, COG4, GOLGA5, RBMS1, RNASEL, SLC16A1, NOP2, TLE3, FLII, NUDT6, NEDD9, LRRC8A, SNRNP40, DIP2B, APBB2, NRIP3, LNX2, CPNE2, SWAP70, LAMA4, EFNA3, HPGD, RNH1, KLK6, LAMB1, EFHD2, MGST2, SLC35F6, AVPI1, SLC24A3, FKBP10, KRTDAP, HTRA2, ARL4A, CSNK1D, FLNA, SOX9, HERC4, GPCPD1, TXNDC16, TYRO3, XPO6, ICOSLG, AMBRA1, NOTCH3, MYH9, SLC37A2, TNIP1, LTB, SLC6A20, GOLT1B, CTSS, SYVN1, ORC1, SNX5, LRRC8C, SLC2A1, MRPS21, KRT71, PIP5K1C, CDC34, KRTAP1-3, PTP4A3, ALOX12B, APOE, LRRC4, FABP7, JAK2, RNPEP, MRE11, STARD4, TRIM23, GEMIN8, PLXND1, LRRC2, KLHL1, ADAMTS5, ASNS, NID2, SLC22A23, NRBF2, CADM3, PTGR1, UPB1, MYF6, RLF, COL4A1, FOXC1, RAB31, FABP5, MTFMT, NT5DC2, TGM1, PLA2G6, LATS1, PLA2R1, CAMK2D, LEPROTL1, PPIC, PSMB8, TNK1, TNNT1, FXR1, KRT75, SLC39A7, IRX3, SLCO2A1, HSPA2, CA12, GBP6, ATPAF2, HBA1, BACH1, SOCS2, GALNS, BAIAP2, RPP21, FZD2, CSF1R, SLC7A7, CORO1A, MAP3K20, GAPDH, APBA3, MAST2, THSD1, ETV6, RAB8A, FGF10, TRIM11, SOCS3, ARHGEF10L, COMT, ADAR, HIGD1A, FSCN1, SLURP1, SMOC2, TINAGL1, CDO1, PTPRB, PRSS12, OGN, PEG3, CACHD1, LOC102724560, ZKSCAN3, KRT31, CNTD1, TMEM51, MEA1, TCIM, BCL3, HELZ2, TMEM267, STAB1, SMAP1, PHLDB2, SSBP4, TRIM25, FPR2, KRT15, PRRX1, CSTB, PLK2, PTPRC, CPZ, MRPS7, CIDEC, TRAK1, HYPK, EVI5, ELL, LAMC1, PHYH, PLET1, ZNF704, MFHAS1, STARD5, CERS2, COL8A1, ADH4, ARHGAP24, CCL2, RAB24, IRF8, SCIN, ADPGK, VCL, MERTK, MYH14, IRF9, TSPAN9, TFIP11, NOTCH4, C1QC, STXBP1, SIRPA, TDO2, GNAI1, SUSD6, AMPD3, ATF3, UPP1, DHPS, PLVAP, SLC7A6, ANKRD13A, FAM162A, UBE2F, PLXDC2, CSPG4, DIDO1, MAGED1, PNKP, MSN, CYP3A7, OSMR, BCAR3, EVA1C, ZBTB7B, CYBA, SRSF7, KRTAP4-3, CGA, USP4, WDFY1, SSR3, TIPARP, GATA3, FGF18, PANK1, PPP4C, CRTAP, MFGE8, HOPX, SLC20A1, SPARCL1, MSTO1, GYS1, ERAP1, TPM3, COL7A1, FASTK, PLA2G4F, ELL2, AP2S1, PNP, TES, SOX7, DUSP3, AP2M1, PDE12, DLST, KRTAP3-1, ABCF3, FOSL1, HDDC2, GOLGA3, CYSLTR1, CD1D, HBA2, CAPN2, RIOK1, NAA60, CPE, PPRC1, GBP4, IL10RB, REG1A, DICER1, EBP, NT5E, ODF2, NMI, C6orf136, MMP13, GATAD2B, C1S, TIE1, SMARCB1, ENO1, ACE2, GNG11, KLC1, TRIM8, TRAT1, ITGB5, IFI44, RPP25L, DDX24, BZW1, BCL11B, ANGPTL7, SLFN12L, BICC1, SORCS2, LIX1, CPEB2, TBK1, GRINA, LIMCH1, IKBIP, ZNF423, COL6A3, PGD, CSTF2T, F2R, GIMAP6, SPATS2L, EREG, COL5A2, MAN1A1, TSSC4, ERLIN1, RIPK3, MAP7D1, GP1BB, KCNK1, TCIRG1, KLC2, SOSTDC1, FAM110A, MEOX2, CCDC97, ENTPD1, SND1, WDR77, SACK1G, CACNG4, PPM1G, MAFB, MITD1, PKP1, GPHRB, TNFAIP1, RAB21, OVOL2, HERC2, DLAT, PAK1, MLLT3, MYO9B, TNFRSF18, GSDMA, FAM114A2, PXK, MRPS34, KRT14, EMP1, MSL2, ACTN2, MYD88, KLF7, ZC3H12A, STAT2, DRG2, PFKL, PTK2B, ADGRA2, TMED10, LGR6, ANKFY1, GJB6, PRKAR1A, HMGB2, SLC35A4, EXT1, TMEM185B, BIRC3, JUP, IGF2R, AVIL, TMEM45B, ALAS1, NRP1, ATP6V1A, SMOX, ZWILCH, CKAP4, IPO9, S100A9, ADCYAP1, RBP4, WIPI1, FETUB, RAB10, RDH12, EPB41L4B, RABL3, GAS6, CYTH3, INPP5D, MS4A6A, UAP1, HEATR6, ENDOU, STAM2, CBS, LXN, WBP1L, UTP6, GEMIN2, GGA2, SMNDC1, EGFL7, CXCL3, LGMN, ELOA, FAM3C, LMAN1L, TSPAN4, RNF126, KRT84, OSBPL11, MANBA, EDRF1, AREG, MPZL2, TLE1, CCNB1IP1, TXNIP, KIF21A, LAMA3, ETS2, PALD1, GPD2, GOLM1, MORN4, MAP4K4, CLOCK, COL6A1, DDX54, FGFBP1, CRYBA4, LGALS3BP, STAP2, LY96, FLT1, ASB11, KLK7, CA6, SEC61A1, ENPP2, TRIM17, ALPK3, DGAT1, TRAFD1, ITCH, CYP2C8, RAP1GDS1, TUBB3, TCAP, LIMK1, GRN, BMP2, SLC35B4, RUNDC3A, SPTB, KRT16, SRM, SARS2, FGF7, NRAP, SHMT2, MCAM, CASP14, ALDH1L1, SEMA4G, SURF4, TUBB2B, TGM3, IL18, HSPA1A, CYP2E1, TOR1AIP2, PDCD2L, BMP1, VPS37B

Column: mmc3.xlsx-Sheet_1-Only_WJCT
Genes (262): CTNNB1, CCND1, COL1A1, PPARA, MBLAC1, EPHB2, GSTP1, PRKCB, ALDH2, GRIA2, ADRB2, F2RL2, CCNA2, CYP19A1, AKR1C1, MDM2, SOAT2, CDK4, DCAF5, GABBR1, FOS, GRIN2D, CYP3A4, GJA1, TGFB1I1, OPRD1, HMOX1, GJB1, MET, NFKBIA, TOP2A, RASGRF2, MMP3, DPP4, TOP3B, BCL2, RASSF10, ABCC1, OLR1, CHRM5, VCAM1, CTRB1, LYZL6, UCP2, PRKACA, KCNU1, GSR, GRM5, E2F2, XIAP, GABRA6, SOAT1, MT-ND6, ADRB1, CASP7, NCF1, MMP1, GSK3B, CDK1, MMP2, HTR2A, PTEN, MAPK10, HMGCR, SLC6A3, MAPK13, IRS4, PLAT, FSD2, ABCB1, MYC, TRPV1, MGAM, MAP2, MMP10, SPP1, ACACA, CYP1A1, CHRM2, F10, SPAG9, NQO1, TEP1, MAPK14, ADRA2A, MCL1, TP53, MPO, KCNK2, PRSS1, MAPK3, SIRT1, IL2RA, GABRA2, NCOA2, PKIA, ACP3, RASA1, GRM1, TOP1, RXRB, IKBKB, ADRA1D, ABCC4, STAT3, SOD1, E2F1, NOS2, TNFRSF1B, PIK3CG, SCN5A, CYP1A2, HSD3B1, DRD1, C1R, MAOB, ADH1B, HSPB1, CTSD, CRH, CASP3, SLC6A2, CDKN2A, RIPK2, TYR, POR, AKT1, ABCC8, ABCA1, CD36, IL4, CXCL8, ERBB3, CRP, LDLRAD4, BATF3, CD40LG, SREBF1, EGF, CXCL11, FOSL2, G6PD, IGF2, OPRM1, GSTM2, PPP3CA, PRKCD, PCNA, KCNK10, HTR3A, PRKCA, ADRA1B, COL1A2, ERBB2, NR3C2, CDKN1A, NR1I2, KCNH2, CHRNA7, LTA4H, PCOLCE, DIO1, PTGS1, PPARD, EEF2K, GABRA5, BAX, PTGS2, GNRHR, NR3C1, RXRA, TNFRSF10A, PTGES2, NKX3-1, CASP9, TFPI, CREB1, ESR2, PARP1, EBAG9, APOB, GSTM1, RELA, ADCY2, CD163, CUTA, NCOA1, GNRH1, RAF1, MTTP, ALOX5, PPARG, CAV1, VCP, PGRMC1, CHRM1, RUNX1T1, CCL24, CHRM3, PTGER3, CCNB1, BAD, BCL2L11, CHUK, GOT1, NPEPPS, PLPP3, HAS2, RXRG, AHRR, PIM1, NDC80, PYGM, CHEK2, PLB1, NR1I3, CAT, AHSA1, EGFR, IL10, PIP4K2A, ELK1, ABAT, GABRA3, IL1A, IRF1, CETP, COL3A1, HSD3B2, NQO2, APP, CYP1B1, CHEK1, FASN, RUNX2, SELE, AZIN1, HSPA5, ATP5F1B, PLA2G4B, SULT1A3, TNFRSF1A, NUF2, BMPR2, CLDN4, CHRM4, CDK2, HSF1, F8, CACNA2D1, PLAU, BBC3, UGT1A1, PDE3A, SLPI, CHRNA2, KDR, ADH1C, MUC1, DUOX2, GABRA1, IL6

Column: mmc3.xlsx-Sheet_1-AD_AND_WJCT
Genes (35): NFE2L2, SLC6A4, ABCG1, HIF1A, CASP8, CXCL2, SERPINE1, CXCL10, ICAM1, IGFBP3, MAOA, XDH, TIMP1, BIRC5, PSMD3, CA2, SELP, AKR1B10, CTSA, EIF6, PTGES, THBD, HSP90AA1, AKR1C3, ABCG2, NOS3, ADIPOQ, PON1, PECAM1, CES1, HK2, ALDH3A1, MMP9, STAT1, SLC2A4
